Source: Rummagene, which extracts columns of genes from supplementary tables. Genes are given as human symbols even where the study used another organism, and not in the table's order.

Genes (478): ASCL1, NKD2, ALX3, SALL1, EFCC1, FOXC2, EMILIN2, HOXC11, ABR, HS3ST1, OSTM1, C14orf39, ARX, PLXNA4, TBC1D30, CBX2, RTN4RL2, KCNS3, HPSE2, HSF4, PROX1, POU3F3, EGFLAM, PAQR5, FOXF2, HAND2, ATP1B2, HOXD3, CDCP1, BMP4, FLT1, SV2C, GRM4, HSD17B12, IL17REL, BEGAIN, CELF4, BMP1, LRRC7, EIF4E1B, COL27A1, TRADD, OPLAH, STAC3, WNT10A, GALNT16, TNFRSF11A, PCGF1, PAX5, CYP7B1, DDN, HOXB2, RGL3, CDH23, GLB1L3, EN1, ICAM4, LRRC10B, CHRD, CABP1, GABRA4, FOXH1, TCF21, FAM184B, MSX2, UNC5A, KCNK13, ULBP1, SP5, NPBWR1, KIRREL2, FOXL1, NRXN2, RFX4, CAMK2N2, SLC17A7, THPO, NPR1, VAT1L, HOXB3, SHMT2, INSRR, NODAL, HLX, CPEB1, CA4, NKAIN4, DUSP4, FOXF1, COL15A1, DLL1, GRIN1, IGF2, PDGFRA, CCNO, DHH, HES4, PPP1R11, CPNE5, HOXC6, GAS2L1, PPP1R14C, FOXC1, PAX9, RORB, GALNT14, RIPK3, CLDN5, TCEA2, HOXB9, TOX2, INA, GATA6, SOX18, CNPY1, WNT11, RCN1, MYL3, SCN4B, NRN1, SYT2, DNAI3, PDE1C, EBF2, LHX6, MEIS3, EN2, EMX2, DOC2B, NKX2-4, RSPO3, C11orf96, AATF, SIM2, ITPKA, VSTM2B, INPPL1, JPH4, TUBB2B, EXOC3L4, FAM162B, CNTFR, ALKAL2, MATCAP1, TACR1, ISLR2, TDRD10, PALM3, GNAS, ABCG4, PRPH, ADCYAP1, PPP1R42, GDPD5, SOX21, SLITRK3, TMEM59L, MAP2K7, DLGAP3, TBX1, HOXD10, HOXC5, GSC, PKMYT1, MMP9, PAX3, SOX9, TBX18, SLC26A4, DLX2, DLX3, VAX2, NR2F1, TBX3, SYPL2, LRRC26, PRSS16, ATF3, EXD3, BARX2, CHRNB1, PAQR4, GAD1, BTN1A1, PRDM16, HOXB4, PVALB, PTGER3, UTS2R, DLX6, NR5A1, MCTP1, TBXT, LRFN5, SLC1A2, U2SURP, RPRM, BHLHE22, CALCB, KIF26A, AMZ1, KCNA2, GJB2, PCDH17, NMNAT2, RAPGEF4, PRDM6, SLC4A11, MT1M, CHD5, HOXA11, TBX2, LINGO3, ATP8A2, HOXB6, EPS8L1, FBXL8, BUB3, HOXC12, OCA2, HOXA10, RBM20, TMEM163, RELN, HOXC10, NEFL, IDUA, HOXD8, ADCY5, DRD1, TBX15, MTA3, TACSTD2, AMN, PANK4, PAPLN, PTH1R, GATA2, SCN5A, CFAP61, ESPN, FGF11, COMMD3-BMI1, NPHS1, BHLHE23, SLC6A4, PSD, CLYBL, LTK, VENTX, CRTAC1, C1QL1, KCNK3, MCOLN2, DRD4, SYT15, PLPP2, CRACDL, ARFGEF3, SLITRK5, SLC30A3, ZFHX4, SP6, MAFB, TWIST1, MUC12, PDGFA, SIX1, EFHD1, HS3ST3B1, PRR18, TPBGL, B3GAT2, KIT, DMRT3, BEAN1, WNT9B, MKX, PTHLH, MSX1, ROBO3, BMI1, CDK5R2, PAH, GALR2, SOX17, HMX2, PPP2R2C, GREM1, FLT4, HOXC8, FLT3, SNAPC2, EBF3, GABRB2, ARHGEF25, RGMA, SHE, SHISA3, NKX2-2, NMU, NPAS1, ELOVL2, NKX3-2, KCNA1, GATA4, HOXA13, POU4F1, MT1A, YIF1A, STMN2, KCNJ12, DPYSL4, SLC6A20, KCNG1, ISM1, NDRG4, NEUROG3, BCL11B, LRP1, URAD, MNX1, MAPT, RIPK4, NTRK1, RAMP2, IGSF9B, RGS20, FGF9, CBX4, COMP, DKK2, MSC, PYDC1, CBLN1, EBF4, MEIS2, CLIC6, HOXC9, COMMD3, PNMA2, NGFR, GATA3, HOXB8, SKOR1, NR5A2, FLT3LG, ULBP2, NOL3, CRLF1, RET, TRIM72, CYP26B1, DLL4, TMEM102, C3orf80, SHISA2, CYP24A1, GPR88, LTBP4, SHISA7, LINGO1, DCHS2, NEFM, SATB2, TSPAN8, MMP25, OVOL2, FOXI3, POU2F2, FOXQ1, S1PR5, CDKN2A, KIFC2, GDNF, HOXB7, NOC2L, ANKRD34B, PAQR9, CHMP6, SYNGR3, FOXB1, CD8A, HOXB5, TMEM200C, CYP26C1, HTR1B, ROR2, HOXD12, PLCB2, PAX6, GFRA2, PTGDR, EBF1, PSMG4, HES5, CNR1, MYRIP, INS-IGF2, FOXG1, NTNG2, TCHH, C2CD4B, ADCY4, CCNA1, ESAM, TAL1, ARHGEF7, GPR4, CYS1, SPON1, EVX1, HOXD9, PDE4A, SFRP1, ADRB1, ERG, SHOX2, RNF220, TTLL8, CALY, FAM163A, ICAM1, FGF8, FAM181B, RAX, ACHE, MEGF11, EGR4, KL, EOMES, PAK6, SYT7, GMDS, TMEM132E, LHX2, FGFR3, FIP1L1, INHBB, LEF1, SLC22A31, ALDH1A2, MEIS1, DMTN, PCDH1, SFRP2, TFAP2C, NR2F2, SV2B, UFSP1, CERKL, LBX2, EPOP, SIX2, AVPR1A, KANK3, GDF7, NPAS3, CACNA1G, DLX5, BMP6, GPR153, CFAP92, TROAP, IRF4, HOXD1, ADRA2A, FGF17, MYO5B, DUOXA1, ALOX12B, F12, B4GALNT1, SRCIN1, OSR1, RBP7, ADGRB1, INSM1
Column: srep37393-s5.xlsx-All-Unnamed_18
Caption: Supplementary Table 6

Genes (472): URAD, SLC30A3, PRDM16, HES5, ACHE, DDN, NKAIN4, ALKAL2, PPP2R2C, PPP1R11, TBX3, FOXQ1, SP5, SP6, LBX2, NOL3, TBX2, TCHH, COL15A1, TOX2, GREM1, RNF220, STAC3, INS-IGF2, ESAM, COL27A1, INSRR, RPRM, MSX2, NDRG4, PVALB, LRRC7, VENTX, PPP1R14C, GATA6, NKX3-2, INPPL1, MKX, DRD4, HOXB6, SCN4B, LINGO1, KIFC2, ARFGEF3, MYRIP, GABRB2, PNMA2, EMX2, ISLR2, ATF3, PSD, NGFR, ROBO3, POU3F3, IRF4, NRN1, TSPAN8, UTS2R, FAM163A, MEIS2, AMZ1, RCN1, BARX2, CHD5, BUB3, FGF11, ALX3, HES4, HSF4, TBXT, DLX5, CRACDL, LTBP4, ABR, HOXD1, NTRK1, SHOX2, CALCB, PSMG4, HOXC5, RIPK3, SYT15, MMP25, PRSS16, FGF8, C11orf96, CD8A, SHE, F12, PAQR9, CA4, PTH1R, SOX18, DHH, C14orf39, EXOC3L4, FOXF2, PAPLN, DRD1, CNTFR, GNAS, SKOR1, SHISA3, B4GALNT1, IL17REL, RGMA, CFAP61, EN1, TUBB2B, PCGF1, FLT3, ADRB1, VAX2, ASCL1, RBP7, IGF2, DLL1, GAD1, GAS2L1, WNT10A, TBX1, TRADD, GALNT14, NEUROG3, FLT1, CFAP92, PTHLH, B3GAT2, ARHGEF25, TACSTD2, LHX6, CYP7B1, SLC26A4, DKK2, LRP1, TMEM163, PLXNA4, ELOVL2, GALR2, KANK3, ICAM1, OCA2, TMEM200C, SOX21, FOXH1, TDRD10, PALM3, HOXB8, LRFN5, SOX17, MSX1, CCNO, FGFR3, DLX2, SIX2, PCDH1, SYNGR3, GDPD5, SCN5A, OSR1, DCHS2, CYP26B1, RBM20, DOC2B, ULBP1, CRTAC1, RTN4RL2, FGF17, CACNA1G, TROAP, NMNAT2, TFAP2C, CNPY1, HPSE2, FLT4, FAM184B, TAL1, KIRREL2, KCNK3, CYP26C1, HOXD10, CLYBL, PDGFRA, DLL4, CPEB1, BMP1, HOXB3, TMEM102, PRDM6, CDKN2A, PROX1, POU4F1, EPS8L1, STMN2, FOXB1, ULBP2, SATB2, RSPO3, GDNF, SFRP2, FGF9, KCNA2, DMTN, PDGFA, SYT2, FOXI3, AVPR1A, CDK5R2, MMP9, ADCYAP1, HOXC8, EFCC1, BHLHE22, THPO, PANK4, ADRA2A, RFX4, MYO5B, MYL3, MEIS3, SLC4A11, NR2F1, CALY, NR2F2, NKX2-4, TNFRSF11A, MNX1, FOXC2, DUOXA1, DNAI3, HAND2, SLC6A4, GFRA2, COMMD3, CNR1, LRRC10B, HOXA10, GLB1L3, MT1A, KCNK13, COMP, ALOX12B, KCNS3, EBF2, CBLN1, DLX6, CHRNB1, GSC, HLX, NPAS3, ADCY4, VAT1L, TMEM59L, MCTP1, YIF1A, SLC22A31, HOXC12, ADGRB1, ERG, MATCAP1, NPR1, BTN1A1, GDF7, HOXC9, PAX5, BCL11B, RIPK4, SLC17A7, EBF4, EVX1, RET, LORICRIN, CDH23, DLX3, SIM2, POU2F2, RELN, ISM1, TBX18, BHLHE23, PAQR4, RGS20, PYDC1, HOXC10, MSC, HOXB9, WNT11, TCF21, SLITRK5, U2SURP, LEF1, EGR4, KL, PAX6, GATA4, TPBGL, PTGDR, FOXF1, GMDS, GATA2, TACR1, MCOLN2, C2CD4B, CBX2, KCNG1, EIF4E1B, CHRD, PCDH17, CCNA1, OSTM1, INSM1, NR5A1, FBXL8, HMX2, HOXD8, NPAS1, HOXB2, JPH4, C3orf80, TMEM132E, INA, FAM162B, BMP4, PKMYT1, RAX, PAX9, NOC2L, PAX3, CYP24A1, KIT, NKX2-2, UFSP1, CABP1, MT1M, HOXB5, CLDN5, NEFM, GPR153, SLITRK3, UNC5A, HOXD3, SFRP1, IDUA, OPLAH, PRR18, EFHD1, SNAPC2, FOXG1, SIX1, DPYSL4, DMRT3, GRM4, LRRC26, HOXD9, MAPT, ICAM4, RGL3, CBX4, MAP2K7, ARHGEF7, WNT9B, SYT7, ATP1B2, ITPKA, HOXA13, CELF4, EBF1, EBF3, SHISA2, FAM181B, OVOL2, ZFHX4, ESPN, KCNA1, PLCB2, NODAL, VSTM2B, FOXL1, C1QL1, ANKRD34B, TRIM72, SYPL2, NMU, TTLL8, TCEA2, LINGO3, GALNT16, HS3ST3B1, PLPP2, CHMP6, GJB2, KIF26A, EOMES, KCNJ12, MTA3, TBC1D30, PAH, INHBB, MUC12, PTGER3, AMN, HOXA11, TWIST1, PRPH, HOXB4, SLC1A2, MAFB, HOXD12, PPP1R42, HOXC6, ATP8A2, ALDH1A2, SLC6A20, ERFL, FIP1L1, SHISA7, TBX15, HSD17B12, NR5A2, CLIC6, EN2, NPHS1, DUSP4, LTK, ADCY5, MEIS1, PDE1C, DLGAP3, PAQR5, PDE4A, CPNE5, EMILIN2, MEGF11, EXD3, LHX2, IGSF9B, GABRA4, NKD2, NTNG2, RAMP2, GATA3, BEGAIN, ARX, GPR4, HTR1B, SOX9, HOXB7, S1PR5, CRLF1, EGFLAM, NRXN2, SV2B, BEAN1, FOXC1, CAMK2N2, SALL1, HS3ST1, HOXC11, CDCP1, SHMT2, ABCG4, COMMD3-BMI1, CERKL, RAPGEF4, GPR88, BMI1, RORB, CYS1, BMP6, SV2C, GRIN1, ROR2
Column: srep37393-s5.xlsx-All-Unnamed_19
Caption: Supplementary Table 6

Genes (172): GALR2, FOXP2, FAM120B, ADCYAP1, PRSS16, NPPC, PALM3, SLC9A2, ATP1B2, MAFA, ADCY4, F12, GRIN1, RGL3, ZNF536, SLC9A3, SCAPER, AMN, EXOC6, EFNA3, ALKAL1, CPLX1, EFNA2, EPHA6, GDPD5, NR2F1, CCNO, HBM, SELENOV, GRK6, ROBO3, SFTPC, GABBR2, OTX1, LRRC7, CITED1, HOXA5, PPP1R11, C11orf58, DRD1, ISL2, HAND2, HCN2, CDCP1, HSD17B12, SRRM3, SP6, ZAR1, FLT3, ELAVL3, SLC6A20, EGR4, PRPH, SIM1, EXD3, CBLN1, LMX1B, IDUA, TMEM102, MINAR1, PROKR1, SYT6, PAK6, PAQR5, TFAP2C, PSMG4, LGI3, SOX6, ABCG4, KCNK12, GATA3, SLC4A10, PPP1R16A, HNF4G, LRFN5, ADGRB1, EBF1, SHE, CHRND, GRIN3B, EBF2, B3GAT2, SYT7, DHH, EGR2, EHBP1, SLITRK3, OCA2, FGF9, TUBB2B, DDN, BMP4, TCEA2, GABRB1, SOX21, VPS25, FBXL8, NEUROG3, GFRA2, SFRP5, OPLAH, EXOC7, DMRT3, DLL1, PAX7, ATP1A3, TAL1, NKX2-8, SV2B, CPEB1, ZNF653, POU3F3, ZNF512B, CALY, SLC10A4, HOXB3, THPO, GLB1L3, OVOL2, PRDM14, ATF3, NR1H2, ESAM, FDXR, SOX9, CYP7B1, ADRA2A, HRH3, SCRT1, SIX6, DUOX2, NODAL, ZACN, ESRP1, MTA3, CNR1, GJB2, GABRB2, PITX2, FOXQ1, STMN2, C1QL3, VSX1, USH1G, GALR1, BHLHE22, RAMP2, NHLH2, TCF21, ALKAL2, FGFR3, PLPP2, NKX2-6, DUSP4, SIM2, WIF1, WNT1, FOXA1, HOXB4, IVD, HOXA3, TMEM59L, SCN4B, TBX1, SRP68, ANAPC2, NR5A2, CHRNB1, FAM184B, CRHR1, GATA5, GPR88
Column: srep37393-s5.xlsx-All-Unnamed_20
Caption: Supplementary Table 6

Genes (864): INSRR, NDRG4, UNC5A, FEZF2, WNT3, THPO, TRIM31, DPYSL4, TROAP, TBX15, EPHA6, HOXD11, ICAM5, ARX, MATCAP1, EN2, PTGDR, PFN3, ECE2, RPP25, ZDHHC22, HOOK2, STAC3, GHSR, ASCL1, SV2B, CBX4, NPAS3, CYP24A1, PPP2R2C, TCEA2, COMP, HAND2, MINAR1, LTBP4, POLA1, FEV, HNF4G, BEGAIN, NR1H2, GPR4, RELN, TAL1, COMMD3, GRIN1, DRD4, TBX2, GDPD5, HOXB2, FLT1, SALL1, KCNJ4, EBF4, SLC1A2, KCNH3, C1QL1, LBX1, BHLHE23, SLC26A4, KLF14, GRM8, INHBB, GRK6, SIX1, ADRA2A, SIX6, SCAMP5, SFRP5, MKX, WNT7B, NR2E1, ELOVL2, RTN4RL1, PDGFRA, CNNM1, ATP6V1C2, DHH, FOXF2, HOXB4, NPM3, CASZ1, COL27A1, B3GAT2, WNT6, FNDC1, RBP7, EPS8L1, PVALB, ESYT3, FAM120B, DOC2A, NKX2-4, IRX5, MYH11, GALR2, SMUG1, FBXL8, HTR1B, VAT1L, SAMD11, AMZ1, CALY, ZFP64, HOXA11, NKD2, VSTM2B, DLL1, KCNC3, NPTX1, GABRB1, NR5A1, SATB2, BTN1A1, LRFN5, ZIC4, CCK, CALCB, BARHL1, RGMA, GARIN5B, RPRML, ALX1, NEFM, HSD17B12, EXD3, DLX3, VGLL2, BCL11B, PLXNA4, TCHH, DMRT2, CBX8, BDNF, FOXC2, C1QL3, ATP8A2, SLC10A4, SCAPER, EFNA2, EXOC7, BUB3, HES2, KIRREL2, ESAM, HES4, IGF2, HOXC6, C11orf58, SP8, VAX1, POU3F3, NAE1, KCNA1, CA7, INA, FGF8, IHH, PCDH1, ELAVL3, CHRM1, ALDH1A3, CNPY1, SFTPC, SLC8A2, WNT2B, FAM162B, DLX5, RORB, DPYSL2, MAFA, LRRC10B, EGR2, WNT3A, DPYSL5, DNAJC22, ACTA1, GFRA2, NXPH4, OLIG1, NPBWR1, OLIG3, KANK3, FOXD2, BARX1, PCDH17, PITPNM3, TNFRSF11A, GNAS, CFAP61, OSR1, CD70, GJB2, WNT9B, IRF4, GABRB2, LVRN, IDUA, HOXB3, ALOX12B, DDN, ATF3, GOSR2, GRIN3B, TMEM59L, VGF, DLX1, HCN2, NMU, SV2C, PROKR1, ALKAL1, KCNK4, C2CD4B, FGF11, GAD1, CACNA1E, RPL22, RIPK4, EN1, OTX1, KCNK9, RAPGEF4, DEGS2, EIF2B5, GABRA4, NR5A2, LBX2, VWA5B2, NTF3, TMEM63C, ARFGEF3, SOX21, SLITRK5, HOXD10, NRN1, RNF39, PAX9, FLI1, MSX2, NOTO, HRH3, KCNK3, NRXN2, CDH23, VAX2, EBF2, PTH1R, DMRT1, PNMA2, TBX20, HOXB7, HOXB6, KCNS3, PAQR9, MYRIP, PPP1R11, NEURL1, KCNG1, ABCG4, FOXH1, OXTR, SHISA7, PAX7, ZIC2, NKX2-5, SLC6A4, GLB1L3, NTNG2, ACHE, EBF3, FOXL2, KIF26A, ZFHX4, HOXC12, ERG, ODAD3, HAND1, KCTD8, EHBP1, RTBDN, PITX1, DOC2B, ADCYAP1, CCNA1, FOXB1, DDX31, KISS1R, KCNH2, GABBR2, SHH, DRGX, SHMT2, FOXA1, FLT4, EIF4E1B, RGS20, EVX1, DNAI3, SYPL2, PRDM6, EXOC6, EPOP, NEUROD1, HMX3, TRADD, TMEM200C, SOX14, MMP25, SYT6, BMP1, PAQR5, LHX9, GPR88, VPS25, MYO3A, GPR153, MAP2K7, CNTFR, CLDN5, GDNF, DBX1, PLCB2, SPON1, CPXM1, RFX4, ZNF653, SNTG2, NOC2L, SHISA3, CDK5R2, ONECUT3, NGEF, POU3F2, POU2F2, ADCY5, KLHDC8A, COL15A1, HOXA3, POMC, CPLX1, PTHLH, LMO1, CACNB4, ICAM4, NKX2-1, DMRTA2, HOXD9, NEUROD2, PSD, SOX18, HBM, INPPL1, COCH, FIBCD1, LTK, FDXR, HOXC10, CBX2, PCGF1, HOXA7, MCOLN2, RBM20, GATA6, ABCB5, FIGLA, ISL2, SIX2, PTH2, CERKL, KLRG2, CLYBL, FAM184B, FOXB2, KCNN1, PDE1C, HOXD13, GRIK5, HNF1B, EMX2, HOXB13, NPAS1, ZAR1, GREM1, TBXT, AATF, GPR101, TMEM163, KDELR1, REEP1, TWIST1, ALX4, HOXD12, EMX1, TMEM151A, CYP27B1, PDE4A, CDX2, INS-IGF2, MAPT, EFNA4-EFNA3, STMN2, RIPK3, HS3ST3B1, CYP26B1, IGSF9B, CLIC6, MYO5B, GATA3, HLX, TDRD10, ADRB1, LEMD1, HOXC5, KIFC2, NR2F2, HES3, EMILIN2, LRRC26, SOX6, MSX1, ZIC5, FOXQ1, TCF21, LHX1, CRHR2, CHRD, FOXI3, HOXC9, EVX2, DLL3, LGI3, KCNJ12, OSTM1, SLC30A3, HS3ST1, RSPO3, ZIC1, SHISA2, CCKBR, OLIG2, HOXD8, GSX1, SOX2, LHX4, ROBO3, DMRT3, TFAP2A, SRRM3, LGR5, CPLX4, FOXG1, MAST1, SLC17A7, PAX6, NKX2-3, FOXP2, ALX3, PRMT8, NKAIN4, B3GNT4, IL17REL, UTS2R, CACNA1G, C19orf25, SLC35D3, BMP4, MCOLN3, ATOH1, CRTAC1, TMEM102, GALNT14, RAB11FIP4, CALCA, ADGRB1, FAM181B, ANK1, FOXF1, ZACN, SLC32A1, FOXD3, ULBP1, MNX1, NTRK1, CA4, DUSP9, GSX2, TRIM67, BEND4, ZNF512B, PRKCG, SOX7, HMX2, PAX5, FOXL1, ALK, SCRT2, CDKN2A, PCP4L1, HPSE2, ARID3C, WIF1, MAFB, CRLF1, SP5, SYT15, CHRM4, TBX1, COL25A1, POU4F1, WNK4, RTN4RL2, NHLH2, FGF17, HES5, STAC2, SLC9A3, MSC, HOXB8, COL23A1, RGL3, SNCB, ADCY4, TRIM72, AP1S1, WNT10B, LRP1, SCN5A, LRFN2, OTOP2, OSR2, FSTL4, TUBB2B, PRDM16, ICAM1, CRHR1, OTP, PKMYT1, PRDM12, SFRP2, SSTR2, NMNAT2, CACNG8, TMEM132B, RASGRF1, DUSP4, TP73, PROK2, SCNN1G, TTLL8, GRM4, FGF9, KREMEN2, GDF6, SIX3, NTN1, CACNG4, GATA2, GDF7, MEIS1, ATP1B2, HOXB9, GRID1, TRIM36, KCNK12, RET, BHLHE22, CAMK2N2, LRRC7, CHMP6, HOXA6, YIF1A, BAIAP3, DKK2, TBX18, NPR1, PPP1R1B, TACSTD2, TFAP2C, HOXB5, IRX4, DRC5, WT1, VSX1, ISM2, FOXD1, GATA4, LRP2, CHD5, GMDS, TLX2, FIP1L1, EGR4, COX6B2, RCN1, USH1G, ULBP2, LRAT, BMP3, B4GALNT1, NKX2-2, GRIN2D, HAPLN2, GBX2, DNER, MLNR, APC2, DLX2, GBX1, COXFA4L2, CAV3, GJA3, PRDM13, ELMOD1, BARHL2, CYS1, ONECUT2, SIM1, SLC9A2, EOMES, MEIS3, DLL4, SYT7, NKX2-6, TACR1, CFAP65, CROCC, ISLR2, SOX17, SIM2, S1PR5, RNF220, ELFN2, STK3, NGFR, GPR12, NR2F1, ABR, PALM3, HOXA13, CNR1, NODAL, EBF1, ADRA1D, GPR158, CNIH3, LMX1B, LHX5, FOXL2NB, CYP7B1, GATA5, MECOM, FEZF1, PYDC1, SRCIN1, DUOXA1, CDC37, NPHS1, PCDH8, MTA3, ARID3A, GSC, GRIN2C, PLPP2, SYT10, ALOX15, LINGO1, HOXC8, UFSP1, SLC6A20, MEGF11, GABRA6, PPP1R16A, POU3F1, PRPH, SP9, LEF1, NKX1-2, VSX2, PAPLN, POM121L2, PITX2, PSMG4, MT1A, KIT, INSM2, ERICH1, ZNF536, HOXD1, GAS2L1, SNAPC2, SHOX2, NKX2-8, CRYBA2, FGFR3, PDX1, GMPPA, ESPN, LINGO3, CHRND, TRHDE, HSF4, CFAP77, TMEM132E, SLITRK3, PAQR4, MT1M, FOXC1, HOXA10, BAHD1, DCHS2, HRK, TBR1, PRSS16, CBLN1, PRR18, RHBDL3, RSRC1, KLHL35, PTGER3, CPNE5, NOL3, NEUROG2, KLHL14, KL, SOX9, NEFH, OTX2, BMP6, TLX1, CABP1, SYNGR3, SCN4B, SRP68, ESR1, IVD, FAM163A, ESRP1, BMI1, ZNF511, CCNO, SLC4A10, RASL10A, BTNL9, PAX2, NEUROG3, OPA3, OVOL2, TAC1, GALR1, PHOX2A, MUC12, HOXA5, BARX2, DRD1, EFHD1, ALDH1A2, LRRC43, DLX6, NKX3-2, PDGFA, UCP1, CHRNA3, NRARP, KCNA2, PAH, FOXE1, ANAPC2, SPATC1, CPEB1, SFRP1, SHE, WNT16, PPP1R14C, HOXD3, WNT1, HS6ST3, DLGAP3, CNGA3, OVOL1, COL2A1, PDE4C, SELENOV, NKX6-1, DUOX2, HOXC11, SP6, NOTUM, KCNK13, SLC4A11, MMP9, EGFLAM, WNT4, ITPKA, AMN, CDH22, INSM1, TAFA2, MCTP1, BLK, CELF4, RPRM, KCNK10, NPPC, CHRNB1, OPLAH, ROR2, ADGRD2, TRH, TMEM151B, FLT3, ERBB4, LHX2, VENTX, CD8A, TLX3, ONECUT1, CITED1, C1QL4, UNCX, ISM1, RAX, ARHGEF7, TBX3, FGF5, TOX2, PROX1, CYP26A1, TBX4, ZBTB7C, AVPR1A, NEFL, FGF19, DLX4, LHX6, GRIN2A, PANK4, TMEFF2, KCNG3, ARHGEF1, MEIS2, ANKRD34B, ALKAL2, F12, CDCP1, TSPAN8, RAMP2, WNT11, CFAP92, HOXA9, SLC26A5, ATP1A3, WNT10A, CYP26C1, C14orf39, DUOXA2, PAX3, LHX8, PRDM14, SYT2, JPH4, OCA2, MYL3, MLXIPL, GAD2
Column: srep37393-s5.xlsx-All-Unnamed_21
Caption: Supplementary Table 6

Genes (686): MUC12, COL2A1, CPNE5, MEGF11, SOX14, FOXC1, FOXH1, DUOXA1, MECOM, CACNB4, WNT3, INA, ADCY5, CRYBA2, MMP25, NPTX1, BUB3, HRK, SCNN1G, FAM181B, NEUROG2, KISS1R, CNIH3, KIRREL2, TACSTD2, SLC6A4, GRIK5, TBX3, NPAS1, TMEM151A, NOC2L, DLX1, LBX2, MKX, KCNG1, TOX2, PRR18, CHRD, GBX2, GARIN5B, FEZF1, GATA2, FOXD3, EMILIN2, HOXB6, DCHS2, ERG, CROCC, FOXB2, PLXNA4, PRMT8, HS6ST3, MEIS2, FGF19, TSPAN8, CYP26C1, DLX3, HPSE2, PDE4C, ATP6V1C2, TWIST1, KCNJ4, FOXD2, KLHDC8A, HS3ST3B1, SLC4A11, GRM4, ZIC5, CHRM1, GMDS, PSD, LRP2, HOXD13, CFAP61, MT1A, NKX2-1, ALK, HOXA9, KCNN1, ADGRD2, EN1, PROK2, FIBCD1, TBX2, ROR2, PTH1R, UFSP1, PPP1R1B, RIPK3, TMEM132B, GATA6, ACHE, HLX, NOL3, TLX2, WNT2B, SOX18, MCOLN2, HOXD9, LRRC10B, GPR153, ALX3, BTN1A1, SYNGR3, BARX1, OSTM1, DEGS2, GAS2L1, NEURL1, CNNM1, C1QL1, SLC17A7, TRIM36, GRM8, DNER, REEP1, WNT10A, HOXB5, KANK3, WNK4, ONECUT3, NRARP, BEGAIN, EOMES, CHMP6, C19orf25, RHBDL3, OTX2, PAQR9, SHOX2, NKX1-2, DNAJC22, DLGAP3, OVOL1, COMMD3, BDNF, CA7, SLC30A3, VAX2, HTR1B, PCP4L1, CYP27B1, ALOX12B, IRX5, FOXB1, MAP2K7, SP5, MYL3, DOC2A, NGEF, CRTAC1, RTN4RL2, SHISA3, EFHD1, C14orf39, HOXB8, ISLR2, NOTO, CACNA1G, POMC, DPYSL5, SHISA7, ALOX15, COL25A1, HOXB9, SYT2, EN2, GHSR, LGR5, ABCB5, BMI1, HOXC11, STAC2, ULBP2, HOXD12, NTN1, GOSR2, PITPNM3, PFN3, VSTM2B, WNT9B, UCP1, PTGER3, OTP, DMRT1, PDGFRA, EIF4E1B, SYT10, PWWP3A, DRD4, DKK2, LMO1, KCNH3, KCNK3, GNAS, NKAIN4, OSR1, DRC5, ISM1, ESYT3, NTF3, HOXD3, NDRG4, KDELR1, LHX2, COL15A1, DPYSL4, EGFLAM, PAX6, PROX1, ERBB4, LBX1, COCH, CYP24A1, ATOH1, FLI1, ICAM4, BHLHE23, KCNK4, HOXC8, RPP25, HMX2, GSX2, ELMOD1, RGS20, VGF, TFAP2A, CLYBL, OPA3, GAD1, SIX1, TRIM67, CCNA1, EVX2, MLXIPL, GBX1, CELF4, WNT11, PDGFA, PRDM16, CRHR2, ITPKA, VAT1L, TBX18, PNMA2, CDKN2A, HOXD10, DBX1, MYO3A, SCRT2, ADRA1D, FEV, HOXD11, SYT15, EVX1, TNFRSF11A, COX6B2, FOXL2, TTLL8, FGF8, TRH, PHOX2A, HS3ST1, SLC26A4, MSX2, CFAP92, PRDM12, PAX2, KIFC2, LRFN2, OLIG2, ATP8A2, CHRM4, TLX1, NXPH4, PDE1C, HOXC5, KIF26A, NRN1, EIF2B5, SYPL2, HES2, TBXT, RBM20, SATB2, WT1, S1PR5, FLT1, ARFGEF3, RAPGEF4, WNT10B, GMPPA, SLITRK5, SIX3, TBX20, KIT, MYH11, STAC3, KLHL35, FIP1L1, AP1S1, C1QL4, PAH, ULBP1, CDH23, TMEM132E, BLK, LEF1, UNCX, GSX1, CYP26B1, KCNA1, CACNG4, NKX2-3, HOXD1, CPXM1, POLA1, GRIN2C, IGSF9B, TACR1, CBX4, POU2F2, DMRT2, ARX, CPLX4, TBR1, HES3, MEIS3, HOXB7, ACTA1, ONECUT2, ARHGEF1, SSTR2, FGF5, MMP9, CFAP77, DUSP9, CBX8, STK3, FLT4, NEUROD1, NRXN2, GABRA4, DLX6, MSX1, SLC8A2, LTK, PVALB, PAQR4, RPL22, ODAD3, CHD5, SOX17, NMNAT2, PRDM13, CALCB, SP9, PDX1, LHX9, BMP3, GAD2, GDF7, ASCL1, POU3F1, MT1M, NEFM, ABR, KCNS3, NPM3, MYRIP, FSTL4, BEND4, MSC, ARHGEF7, HAPLN2, KCNC3, GPR12, MNX1, CA4, LHX4, TLX3, SFRP1, HSF4, SFRP2, CD8A, RASL10A, KL, FOXF2, SCN5A, NR2F2, BCL11B, TMEFF2, TRIM31, NGFR, WNT3A, SP8, RNF39, CERKL, BARHL1, GRIN2D, VAX1, SAMD11, TBX4, PCGF1, APC2, HOXA7, CLDN5, TRHDE, GALNT14, GREM1, FOXE1, COL27A1, SALL1, RNF220, MCTP1, FNDC1, LHX6, ZBTB7C, WNT7B, LTBP4, EMX2, TDRD10, TBX15, FGF17, LRRC26, DRGX, CAMK2N2, PCDH1, INS-IGF2, FOXL1, DDX31, BAHD1, ZIC4, RTBDN, CACNG8, TMEM200C, PAPLN, KCTD8, KCNK10, CRLF1, GJA3, NR5A1, MYO5B, NTRK1, TMEM163, PKMYT1, FEZF2, KCNK13, DLL3, PTGDR, RGMA, WNT4, DOC2B, TCHH, LHX5, IRX4, PLCB2, AMZ1, RORB, KCNA2, AVPR1A, CLIC6, OSR2, LEMD1, CHRNA3, CCKBR, LRP1, GDF6, RPRM, SLC32A1, ANK1, COXFA4L2, MEIS1, CFAP65, KCNJ12, CASZ1, CYS1, ZIC2, PTHLH, CDC37, MATCAP1, RELN, SIX2, ALX1, NKX3-2, ESR1, PTH2, BTNL9, ONECUT1, SCAMP5, RBP7, GRID1, INHBB, DLL4, GRIN2A, CNTFR, CDH22, BARHL2, SNCB, ELOVL2, CD70, SOX2, TMEM151B, DLX5, TROAP, VWA5B2, FOXD1, INSM2, OLIG1, GABRA6, FIGLA, GPR4, RAX, IRF4, UTS2R, ARID3C, HOOK2, TMEM63C, PRDM6, PCDH17, HAND1, INPPL1, EPS8L1, FOXG1, HES5, KREMEN2, MLNR, PAX5, HOXB2, NEFH, HMX3, PITX1, SHH, JPH4, SMUG1, NTNG2, POU4F1, TAC1, BMP6, PAX9, ALDH1A2, FAM162B, GATA4, COL23A1, POU3F2, CBX2, RCN1, KCNH2, ZNF511, MCOLN3, B3GNT4, BARX2, UNC5A, PCDH8, HOXC9, DLX2, HOXB13, HOXA6, DPYSL2, IGF2, DNAI3, NPHS1, TAFA2, HES4, FAM163A, INSRR, RIPK4, NKD2, NOTUM, NPR1, FGF11, GPR158, LRRC43, ECE2, HOXA10, ICAM5, INSM1, PANK4, ICAM1, CDX2, NKX6-1, ZIC1, BAIAP3, KCNK9, FOXI3, NKX2-5, LRAT, NPAS3, NAE1, VGLL2, MAPT, CABP1, HOXA11, DUOXA2, ELFN2, PRKCG, LINGO3, CDK5R2, DMRTA2, VSX2, RET, ARID3A, RPRML, FOXL2NB, GDNF, SNTG2, RSPO3, HOXC10, SV2C, PPP2R2C, NMU, CACNA1E, B4GALNT1, KLRG2, HOXD8, HOXC6, LORICRIN, KLHL14, SLC1A2, CAV3, SHMT2, ISM2, CNPY1, GPR101, GSC, CALCA, VENTX, LVRN, TRADD, RSRC1, PYDC1, NEUROD2, ZDHHC22, IL17REL, TP73, DLX4, HOXA13, ESPN, BMP1, IHH, ALX4, RAB11FIP4, OTOP2, WNT6, PDE4A, FOXC2, SHISA2, FOXF1, MAFB, SLC26A5, LINGO1, NR2E1, WNT16, KCNG3, POM121L2, COMP, ALDH1A3, ERICH1, SPATC1, RASGRF1, PPP1R14C, EBF4, C2CD4B, TRIM72, EMX1, CCK, ANKRD34B, PAX3, CYP26A1, ADRB1, HOXC12, OXTR, RTN4RL1, EBF3, SLC35D3, NKX2-2, LHX8, ZFP64, NKX2-4, ZFHX4, MAST1, RFX4, YIF1A, CNGA3, SNAPC2, OLIG3
Column: srep37393-s5.xlsx-All-Unnamed_22
Caption: Supplementary Table 6

Genes (79): MLNR, KCNG3, ABCG4, POMC, GATA6, OSR2, NPM3, EXOC6, ATP1B2, ADRA1D, CYP7B1, DUOXA1, EMX2, MT1M, ATP6V1C2, NR2F1, DHH, GAD1, ESR1, INA, FIP1L1, DMRT2, TMEM200C, ARFGEF3, CA7, SYT15, NOTUM, CNTFR, TMEFF2, ACTA1, SYT6, NPAS3, MAFA, FGFR3, RELN, VPS25, LTK, CFAP65, CFAP92, BMP3, PPP1R11, PANK4, KIT, CBX4, AVPR1A, SSTR2, SCAPER, ADRA2A, HMX3, CHD5, LTBP4, ISM1, DUOXA2, POU3F3, HNF1B, OPLAH, ESPN, HOXA9, NKX1-2, HTR1B, DUOX2, C2CD4B, GALR2, PRDM14, RORB, HOXC9, SIX2, ISM2, MTA3, ADRB1, RNF39, OPA3, SYT10, CHRNA3, RSRC1, CYP24A1, CCNO, PDX1, TRHDE
Column: srep37393-s5.xlsx-All-Unnamed_23
Caption: Supplementary Table 6

Genes (700): NOL3, MCOLN2, DUOX2, TRADD, OSTM1, CA4, KL, DUSP9, FIBCD1, EN2, PAQR9, SRCIN1, PRSS16, PLXNA4, PITX1, GSX2, FOXB1, ADRB1, VENTX, CHRND, NKX2-2, DRD4, ICAM1, SCN4B, FGF5, TBX3, NTNG2, CNTFR, TAL1, TSPAN8, UNC5A, GPR153, EMX1, LRRC43, PITPNM3, ITPKA, NKX6-1, VAX1, PNMA2, NRN1, ISL2, HES5, SIX1, PROK2, FOXC2, TBX18, TMEM151A, GMPPA, ALX1, B4GALNT1, CFAP77, FDXR, FGF17, KCNS3, COMMD3, CLYBL, GABBR2, VAT1L, ZNF653, IL17REL, NKX2-5, ABCB5, GDF7, ADRA2A, TAC1, SYT6, MAP2K7, FGFR3, DLX1, NKX2-1, HMX3, NPR1, ICAM4, CYP27B1, LGR5, MSX2, NPPC, SHISA3, ADCYAP1, MYO5B, WNT1, CACNB4, NPHS1, MYL3, NGFR, C1QL4, LHX9, CRHR2, PTHLH, VGF, PCDH8, CPLX1, SOX18, HOXA9, TBX4, ROBO3, HOXD11, ADRA1D, ZIC4, KCNH3, MEIS2, EBF4, CDC37, HOXD12, HES2, GATA2, TCF21, EIF2B5, RSPO3, DEGS2, PPP1R16A, C14orf39, KLHL35, HOXA6, FIGLA, MAFA, EBF3, NR2F1, HCN2, SCNN1G, ULBP2, PRPH, LHX2, SLC6A4, MLNR, SP5, STMN2, GATA5, GATA4, GRIN2C, FSTL4, BARHL1, KIRREL2, CCNA1, GSC, WNT9B, HOXB13, EMX2, SHMT2, NEUROG3, CCNO, ELOVL2, MCOLN3, COL25A1, GMDS, TTLL8, WNT10A, SHISA7, OTX1, GREM1, DMRT2, ZIC1, BMP6, KLHDC8A, BARHL2, HOXA13, SLITRK3, ABCG4, VPS25, ERBB4, ALK, DUOXA1, OSR2, SLC30A3, CELF4, OVOL1, DLX2, HTR1B, DUSP4, TFAP2A, PKMYT1, OSR1, PANK4, GRK6, TLX3, ISM1, KCNH2, GBX2, KCNK9, AATF, TOX2, GOSR2, SIM2, FAM184B, KCTD8, WNT11, CHD5, BTNL9, TACSTD2, COL15A1, NKD2, OLIG2, FLT1, TRIM72, STAC3, CYP24A1, GPR12, ARHGEF7, SIX2, C19orf25, SOX6, MECOM, ESR1, RPRML, ADCY4, ESAM, EVX1, CALY, BARX1, NRARP, RFX4, KIT, DKK2, DNAI3, DOC2A, VSX1, ZNF512B, FOXL2NB, ALOX12B, GALR1, BMP3, DRD1, IDUA, SYT15, HES4, CRHR1, ACTA1, MMP9, POU3F2, IGSF9B, ARID3C, NPBWR1, F12, SLC10A4, DLL4, WNT6, CNPY1, KLRG2, SOX21, DOC2B, CABP1, KCNJ12, OTP, KCNG3, RELN, PSMG4, HOXA7, PAK6, ARX, PRMT8, DMRT3, CACNG8, GRIN2D, TRIM36, PAQR4, PTGER3, NR2E1, CAMK2N2, ONECUT2, KCNA1, GRID1, SCRT1, CDKN2A, KCNA2, GPR88, EMILIN2, RHBDL3, CALCB, POU4F1, GAD2, SCN5A, EPHA6, TRHDE, SPON1, PCDH17, ZNF536, ONECUT3, LVRN, RSRC1, MLXIPL, TLX1, SCAPER, FOXH1, CPNE5, MTA3, NEFH, CROCC, UNCX, FAM181B, KCNK10, HLX, OPLAH, KCNN1, MEGF11, ELFN2, RPL22, NRXN2, ARHGEF1, VGLL2, VAX2, KIFC2, BAHD1, ABR, HAPLN2, RBP7, WNK4, SP9, HOXB8, PALM3, RAX, SLC9A3, INA, BHLHE23, BLK, IVD, BHLHE22, HOXB5, TRIM31, CHRM4, CYP26A1, CALCA, DHH, ONECUT1, B3GAT2, FBXL8, COL23A1, KANK3, GRIN1, GBX1, FOXC1, NXPH4, SHISA2, SCRT2, JPH4, INPPL1, SLC4A11, BTN1A1, PDGFA, ELAVL3, STAC2, STK3, NEFL, TMEFF2, EGR4, WNT10B, SLITRK5, HOXB7, KISS1R, HOXD3, FOXF1, TACR1, OCA2, DPYSL2, LRAT, SPATC1, HPSE2, RPRM, LHX6, SNAPC2, WNT2B, INHBB, PDX1, EFHD1, HSF4, BDNF, DLGAP3, SFRP2, CD70, SYPL2, ZAR1, GDF6, TROAP, SFTPC, RAPGEF4, ANAPC2, SLC1A2, COL2A1, BAIAP3, MATCAP1, ALOX15, WIF1, DLL3, KDELR1, KREMEN2, KCNK13, TFAP2C, BMP1, CHRD, DBX1, PROKR1, POMC, GRIK5, EGFLAM, FOXD3, CFAP65, EBF2, TMEM102, MAFB, PDGFRA, POU3F3, MEIS1, FAM162B, EFNA3, SLC8A2, APC2, LHX8, PCP4L1, HOXD1, TLX2, FOXF2, YIF1A, HOXB2, CRYBA2, PRDM13, HRK, ACHE, PPP1R1B, BCL11B, DLX6, CDH23, DLL1, TUBB2B, SOX7, SMUG1, OXTR, MSX1, SALL1, RTN4RL1, C1QL1, GJA3, EGR2, CACNA1G, ATP1A3, LRP1, SCAMP5, CBX8, GAS2L1, TDRD10, GLB1L3, LRRC26, PHOX2A, NR2F2, DLX5, FOXL2, MYO3A, CASZ1, CFAP92, HOXD10, FEZF2, KCNK12, ANK1, SIM1, LBX2, PRKCG, MSC, KLHL14, GJB2, PYDC1, HOXC9, VSX2, HOXA5, POU2F2, CAV3, IRX4, DLX3, TP73, RGS20, SOX9, NMU, PRDM14, IGF2, BARX2, ZNF511, CHMP6, NKX2-3, OVOL2, PLCB2, DRC5, HOXC11, FLT4, ALDH1A3, EN1, FOXD2, NMNAT2, HOXC12, DNAJC22, SATB2, RNF39, HES3, CHRNA3, ZIC5, GDNF, RAMP2, NODAL, CBX2, RCN1, MMP25, HMX2, CDCP1, WT1, CITED1, LRRC7, PPP1R11, ADGRB1, EXOC6, INS-IGF2, CBX4, ESRP1, DPYSL5, WNT7B, LINGO1, PRDM16, COL27A1, DCHS2, FAM163A, PAH, ISM2, GPR4, GATA3, RTN4RL2, DLX4, PTGDR, CNR1, HOXD8, PDE4C, ALDH1A2, EBF1, NOC2L, HBM, GDPD5, TMEM163, RAB11FIP4, TBX20, TBXT, TMEM63C, FIP1L1, FGF9, CACNA1E, ESYT3, INSM2, DPYSL4, ZIC2, ATP1B2, PAQR5, TNFRSF11A, GRM8, PAX5, EPOP, FGF11, OTOP2, PROX1, HOXD13, DUOXA2, FAM120B, NPM3, GALNT14, CCK, ZACN, RBM20, GHSR, SYT7, CD8A, NKX3-2, IRF4, NEUROG2, AMZ1, MCTP1, ECE2, TCHH, FOXG1, SHOX2, CA7, LINGO3, LTK, HOXA3, PAX9, CNGA3, ATF3, ZDHHC22, C2CD4B, COXFA4L2, SLC4A10, DDN, ARFGEF3, NR5A2, RET, LGI3, MT1M, FNDC1, GABRA4, FLI1, NR5A1, HOXC8, ERG, PRDM12, SLC26A4, KCNJ4, PRR18, TBX15, RNF220, CCKBR, FOXL1, TMEM151B, HS3ST1, PCGF1, OLIG3, EOMES, RTBDN, ESPN, PCDH1, MUC12, KCNK4, SRRM3, EHBP1, SYT10, NEUROD2, SNCB, LRFN5, HOXB6, EXOC7, OPA3, RASL10A, PPP2R2C, CYP26B1, PFN3, EVX2, MEIS3, HOXA11, CYP26C1, TWIST1, PLPP2, GAD1, NR1H2, GRIN2A, BUB3, S1PR5, LTBP4, LEF1, NKX1-2, SFRP1, RORB, NKX2-4, INSM1, CYS1, MAPT, EPS8L1, DNER, ALKAL2, ATP6V1C2, NOTUM, HSD17B12, SLC9A2, NPAS3, PITX2, CBLN1, THPO, GALR2, AVPR1A, LMX1B, ASCL1, NKX2-8, LHX1, MNX1, GARIN5B, EXD3, MAST1, CDH22, CHRNB1, INSRR, FOXQ1, HS3ST3B1, GRM4, UTS2R, GATA6, FEZF1, PTH1R, POU3F1, TMEM132B, SP8, NPAS1, HOXB9, GFRA2, SSTR2, FOXB2, PDE4A, HOXB3, CDK5R2, KCNK3, ANKRD34B, COX6B2, GABRB2, DMRT1, NTRK1, LRRC10B, ZFP64, B3GNT4, CYP7B1, GABRB1, WNT4, TMEM200C
Column: srep37393-s5.xlsx-All-Unnamed_24
Caption: Supplementary Table 6

Paper: PMC5120258 (part 3 of 11)
